Paper: PMC4872770
Gene lists read by software from the paper's tables and supplementary files (Rummagene). Names were converted to human gene symbols, whatever the organism studied; row order is not kept.

Column: oncotarget-07-7080.nxml--Gene_Target
Caption: In addition to the identified synthetic lethal interactions, siRNA-mediated knockdown of **2**  Identified ATR genotype-independent DNA-repair gene targetsXAB2PLK1RPL35PSMC4RPL27NUP205RRM1POLERRM2PSMA1POLA1RPA2RPA1SNRPFENDOVFBXO18PMS2P5PARP4FEN1PCNA
Genes (19): ENDOV, FBH1, FEN1, NUP205, PARP4, PCNA, PLK1, POLA1, POLE, PSMA1, PSMC4, RPA1, RPA2, RPL27, RPL35, RRM1, RRM2, SNRPF, XAB2
